Paper: PMC10167212 (part 1 of 2)
Source: Rummagene, which extracts columns of genes from supplementary tables. Genes are given as human symbols even where the study used another organism, and not in the table's order.

Column: 41408_2023_836_MOESM4_ESM.xlsx-Methylation-mRNA_clusters_c1-3-Symbol
Caption: of 571 common genes in the TCGA methylation and gene expression datasets that form **3**  Supplementary Table 3
Genes (562): ABCA5, ABCA6, ABCA7, ABCC3, ABO, ABR, ACHE, ACY3, ADAM8, ADAMTS1, ADAMTS18, ADAP2, ADCY1, ADCY2, ADCYAP1, ADD2, ADGRG3, ADGRG6, ADISSP, ADRA2A, AFDN, AGAP1, AHNAK, AHR, AIF1L, AKAP12, ALDH5A1, ALOX15B, ALOX5AP, ALPL, ALS2CL, AMPH, ANGPT1, APOBEC3A, APOE, AQP9, ARHGAP22, ARHGEF10, ARHGEF12, ARSA, ARTN, ASGR2, ASNS, ASRGL1, ATP10A, ATP6V0A1, AZU1, B3GALNT1, BACE2, BMP3, BNC2, BPI, BST2, C2, CACHD1, CACNA1C, CACNA1H, CACNG4, CADM1, CALCRL, CAMK1, CAMK2D, CAMP, CARD9, CAV2, CAVIN1, CAVIN2, CCDC3, CCL5, CCN2, CCND1, CCND2, CCR7, CD101, CD1D, CD2, CD200, CD300C, CD300LB, CD33, CD34, CD4, CD5, CD86, CD8A, CD9, CDC42BPA, CDC42BPB, CDC42EP3, CDCP1, CDH1, CDH11, CDH2, CDH24, CDH6, CDH9, CDKN2B, CEMIP2, CETP, CFD, CHD5, CHST15, CIITA, CILP2, CIMAP1B, CISH, CLEC10A, CLEC11A, CLEC12A, CMKLR1, CMTM4, CNN3, CNTN1, COCH, COL14A1, COL1A2, COL2A1, COL4A2, COL6A2, COL9A2, COLGALT2, CPA3, CPNE7, CPNE8, CR2, CREB5, CRHBP, CRIP1, CRISPLD1, CSF1R, CST7, CSTA, CTSG, CTSH, CX3CR1, CXCL12, CYP1B1, CYP27A1, CYP2E1, CYP2S1, CYP4F3, CYP7B1, DAB2, DAPK1, DCHS1, DEFB1, DHCR24, DIPK1B, DLK1, DNAJA4, DNAJC6, DNM3, DNTT, DOCK6, DOCK9, DPEP2, DSC2, DSG2, DST, DTNA, DTX1, DUSP2, DUSP8, EBF1, EBF3, EEF1A2, EGFL7, EGR2, ELANE, EMX2, ENAH, EPB41L3, EPHA2, EREG, ERG, ESPN, EVC, EVC2, EVL, F2RL1, F3, FAAH, FAM124B, FAM171B, FAT1, FAXDC2, FBLN2, FBLN5, FBN1, FBN2, FCAR, FCER1G, FCER2, FCGR2A, FCGR3B, FCRL3, FEZ1, FHL2, FIGN, FN1, FOSL1, FSTL1, FTH1, FZD6, G0S2, GAS2L1, GATA2, GBP4, GFI1, GGT1, GLB1L2, GLRB, GLT1D1, GNG11, GPR153, GPR160, GPR65, GRB10, GREB1, GSTM1, GSTM3, GSTM5, GTSF1, GULP1, H1-0, HAL, HBEGF, HENMT1, HES6, HGF, HIF3A, HIVEP3, HLA-DMA, HLA-DMB, HLF, HMGA2, HOOK1, HOPX, HOXA5, HOXA6, HOXA7, HOXA9, HOXB2, HOXB3, HOXB4, HOXB5, HOXB6, HOXB7, HOXB8, HOXB9, HP, HPGDS, ICAM5, IER3, IFI44L, IFITM1, IFITM3, IFNGR2, IGF2, IL12RB2, IL17RE, IL1R2, IL33R, IL7, IL7R, INPP5J, IPCEF1, IQSEC1, IRF4, IRF5, IRF8, IRS2, IRX3, IRX5, ISYNA1, ITGA1, JPH1, KANK1, KCNA3, KCNC3, KCNE3, KCNK1, KCNK12, KCNK5, KIAA0513, KIF17, KLF11, KLF2, KLF4, KLF5, KREMEN1, KRT17, LAMA3, LAMB2, LDLR, LEP, LGALS3, LGALS3BP, LGMN, LHFPL2, LILRB2, LILRB4, LIME1, LIN7A, LMX1B, LPO, LRATD2, LRG1, LRIG1, LRP6, LTBP3, LTF, LY6E, LY86, LYN, LYZ, MACROH2A2, MAFB, MAGI1, MAL, MAMDC2, MAP3K20, MAP7, MARCKS, MARCO, ME1, MECOM, MEFV, MEGF10, MEST, MGST1, MICAL1, MICAL2, MME, MMP14, MMP25, MMP7, MPDZ, MPIG6B, MPO, MPZL2, MS4A3, MS4A6A, MSR1, MST1R, MTARC1, MTURN, MYCL, MYCT1, MYEF2, MYO10, MYO16, MYO18B, MYO1C, MYO6, NAV1, NCAM2, NCF2, NCKAP1, NDFIP1, NEBL, NEK6, NETO2, NEU4, NFAM1, NFIA, NFIB, NHERF2, NLRP12, NLRP3, NMU, NOD2, NOTCH3, NPDC1, NT5DC3, NT5E, NTNG2, NTSR1, OAS2, OAT, OCLN, OGDHL, OLIG2, ONECUT2, OSCAR, OTOA, P2RX5, P2RY13, P2RY2, PAM, PAWR, PAX5, PCOLCE2, PCSK6, PDE4B, PDE5A, PDGFD, PDK4, PER3, PGAP4, PGLYRP1, PHACTR3, PILRA, PITX1, PKP2, PLAT, PLOD2, PLPPR3, PLSCR4, POU2AF1, PPARG, PPBP, PPM1M, PPP1R9A, PRAME, PRDM16, PREX2, PRICKLE1, PRKCA, PRKG2, PROK2, PRSS21, PRTN3, PRX, PSAT1, PSD3, PTAFR, PTCH1, PTGDS, PTGER3, PTGFR, PTGIS, PTK2, PTP4A3, PTPRCAP, PTPRM, PXDN, RAB11FIP5, RAB31, RAB34, RALGPS2, RAP1GAP, RBFOX2, RBM38, RBM47, RELL2, RELN, RNASE3, ROBO4, RORA, RPH3A, RTN1, RYR1, RYR2, S100A8, S1PR3, SACK1A, SAMHD1, SASH1, SEL1L3, SEMA5A, SERPINB10, SERPING1, SFXN3, SGCE, SGMS2, SH3BP4, SH3TC1, SH3TC2, SIGLEC12, SIX3, SLC11A1, SLC15A3, SLC18A2, SLC24A3, SLC27A6, SLC29A4, SLC4A1, SLC4A11, SLC4A4, SLITRK5, SMARCD3, SMPDL3A, SNCA, SNCAIP, SOCS3, SORBS3, SORT1, SPAG6, SPIB, SPINK2, SPOCK1, SRGAP1, ST14, ST6GAL2, ST6GALNAC1, STEAP4, SYNE1, SYNE2, SYT17, TACSTD2, TAL1, TEK, TFCP2L1, TFR2, TGFBI, THBS4, THEMIS2, THRB, THY1, TIAM1, TIMP3, TLCD4, TLCD5, TLR2, TM4SF1, TMEM121B, TMEM176B, TMEM52B, TMEM98, TMIGD2, TNC, TNFRSF19, TNK1, TNNT1, TPBG, TPPP3, TREM1, TRIB2, TRPM2, TSPYL5, TYMP, UBASH3A, UBXN10, UBXN11, UCHL1, UGGT2, UNC13B, UNC5C, USP44, VCAN, VNN2, VPREB1, VSTM1, VSTM4, VWA2, WASF3, WDFY3, WDR35, WDR86, WFS1, WHRN, WT1, ZEB1, ZNF107, ZNF135, ZNF154, ZNF385A, ZNF532, ZNF662, ZNF703, ZNF721

Column: 41408_2023_836_MOESM2_ESM.xlsx-Methylation_clusters_m1-3-Symbol
Caption: are represented by blue, white and red, respectively; subtype-driver genes form three methylation clusters m**1**  Supplementary Table 1
Genes (1806): ABAT, ABCA5, ABCA6, ABCA7, ABCC1, ABCC3, ABCC4, ABCC8, ABCG2, ABHD5, ABO, ABR, ABRAXAS2, ABTB1, ACAN, ACHE, ACKR3, ACOT12, ACRBP, ACSS3, ACTA1, ACTN2, ACVR1, ACVR2A, ACY3, ADAM12, ADAM8, ADAMTS1, ADAMTS18, ADAMTS5, ADAMTS8, ADAMTSL1, ADAMTSL3, ADAMTSL5, ADAP2, ADCY1, ADCY2, ADCY5, ADCYAP1, ADD2, ADGRE2, ADGRG3, ADGRG6, ADGRL2, ADIRF, ADISSP, ADORA3, ADRA1D, ADRA2A, ADSS1, AFAP1, AFDN, AFF4, AGA, AGAP1, AGBL2, AGMAT, AGPAT4, AGTR1, AHCY, AHNAK, AHR, AIF1L, AIFM2, AIM2, AK1, AKAP12, AKR7A3, ALAS1, ALDH1A2, ALDH3A1, ALDH5A1, ALDOC, ALK, ALKBH7, ALOX12, ALOX15, ALOX15B, ALOX5AP, ALPK1, ALPL, ALS2CL, ALX4, AMDHD1, AMPH, AMT, ANAPC13, ANGPT1, ANGPT4, ANKRD45, ANKRD53, ANXA4, ANXA6, AOC2, APC2, APCDD1L, APH1B, APLP1, APOB, APOBEC3A, APOE, APOL6, AQP10, AQP9, ARFGAP3, ARHGAP22, ARHGAP24, ARHGDIG, ARHGEF10, ARHGEF12, ARHGEF3, ARHGEF7, ARL6IP1, ARMC3, ARNT2, ARSA, ART5, ARTN, ASCL2, ASGR2, ASNS, ASRGL1, ATIC, ATP10A, ATP12A, ATP6V0A1, ATP6V1C2, ATP8A2, ATXN10, AUNIP, AZU1, B3GALNT1, B3GLCT, B3GNT3, B3GNT5, B4GALNT3, BACE2, BAG3, BAK1, BAMBI, BBS7, BCAN, BCAR1, BCAR3, BCL2L14, BCL7B, BCL9L, BCO2, BFSP1, BHLHE22, BHMT, BIK, BLOC1S1, BLOC1S2, BMP2, BMP3, BMPR1A, BMPR1B, BNC1, BNC2, BOK, BPI, BRSK2, BST2, BTBD2, BTBD3, BTBD6, BTBD8, BTG3, BTN3A3, C14orf132, C19orf33, C1QTNF3, C1QTNF7, C1orf115, C1orf116, C2, C20orf204, C3, C4orf50, CA13, CA3, CA6, CA7, CAB39, CAB39L, CABP7, CACFD1, CACHD1, CACNA1A, CACNA1C, CACNA1D, CACNA1H, CACNG4, CADM1, CALB1, CALCA, CALCRL, CALHM5, CAMK1, CAMK2D, CAMK2N1, CAMK4, CAMP, CAMTA2, CARD9, CATSPERT, CAV2, CAVIN1, CAVIN2, CBR1, CBX7, CC2D1A, CCDC107, CCDC148, CCDC183, CCDC3, CCDC47, CCDC68, CCDC71, CCDC8, CCDC81, CCIN, CCL21, CCL5, CCL8, CCN1, CCN2, CCND1, CCND2, CCR3, CCR6, CCR7, CCRL2, CD101, CD164L2, CD1D, CD2, CD200, CD248, CD274, CD300C, CD300LB, CD320, CD33, CD34, CD4, CD40, CD47, CD5, CD53, CD79B, CD86, CD8A, CD8B, CD9, CDC14B, CDC42BPA, CDC42BPB, CDC42EP3, CDC42SE1, CDCP1, CDCP2, CDH1, CDH11, CDH12, CDH13, CDH2, CDH24, CDH6, CDH9, CDK14, CDK18, CDK20, CDKL2, CDKN2B, CDO1, CDS1, CDX2, CELSR3, CEMIP2, CEND1, CENPB, CEP126, CERS2, CETP, CFAP100, CFAP44, CFAP45, CFAP52, CFAP69, CFAP77, CFAP91, CFD, CGREF1, CHAD, CHCHD5, CHCHD6, CHD5, CHFR, CHGA, CHL1, CHMP4C, CHN1, CHODL, CHRNA5, CHRNB4, CHST1, CHST15, CHST8, CIITA, CILP2, CIMAP1B, CIMAP1C, CIMAP3, CISH, CKMT2, CLCN1, CLDN11, CLDN15, CLDN6, CLEC10A, CLEC11A, CLEC12A, CLIC6, CLMP, CLUL1, CLXN, CMKLR1, CMTM4, CNIH3, CNN1, CNN3, CNNM1, CNTN1, CNTNAP2, COCH, COL12A1, COL14A1, COL15A1, COL19A1, COL1A2, COL21A1, COL2A1, COL4A2, COL4A3, COL5A2, COL6A2, COL7A1, COL9A2, COLEC11, COLEC12, COLGALT2, CORIN, CPA3, CPE, CPLX2, CPNE6, CPNE7, CPNE8, CPT1B, CPT1C, CPZ, CR2, CRABP2, CRB2, CREB5, CRHBP, CRHR2, CRIP1, CRIP3, CRISPLD1, CRMP1, CROT, CRYAB, CRYGD, CSF1R, CSMD1, CSMD2, CSNK1E, CST7, CSTA, CTDP1, CTF1, CTNNA3, CTNNBL1, CTSA, CTSG, CTSH, CTSV, CTTNBP2NL, CUEDC1, CX3CR1, CXCL1, CXCL12, CXCL5, CXCL6, CYB561, CYB5R2, CYFIP1, CYP1B1, CYP26B1, CYP27A1, CYP27B1, CYP2E1, CYP2S1, CYP4F22, CYP4F3, CYP4X1, CYP7B1, DAB1, DAB2, DALRD3, DAPK1, DCBLD2, DCC, DCHS1, DCHS2, DCSTAMP, DDAH1, DDHD1, DDX43, DEFB1, DEGS2, DEPP1, DES, DGCR6, DGKA, DHCR24, DIPK1B, DKK1, DKK2, DKK3, DLK1, DLX3, DLX5, DMC1, DNAI3, DNAJA4, DNAJB14, DNAJC6, DNM3, DNTT, DOCK6, DOCK9, DOLK, DPEP2, DPP4, DRD4, DSC2, DSCAML1, DSG2, DSP, DST, DTNA, DTX1, DUOX1, DUSP2, DUSP22, DUSP8, DYDC2, DZIP1, EBF1, EBF3, EDARADD, EEF1A2, EFEMP1, EFHD1, EFNB2, EGFL7, EGFLAM, EGFR, EGR2, EIF3I, EIF5A2, ELANE, ELAVL3, ELAVL4, ELOVL1, ELOVL2, ELOVL3, ELOVL4, EMCN, EMG1, EMP2, EMX1, EMX2, ENAH, ENPP1, ENPP5, ENTPD1, ENTPD2, ENTPD3, ENTPD8, EOGT, EOMES, EPB41L3, EPHA1, EPHA10, EPHA2, EPHX2, EPHX3, EPO, ERCC6, EREG, ERG, ERP27, ERP29, ERRFI1, ESM1, ESPN, ESPNL, ESR1, ETFBKMT, ETV1, EVC, EVC2, EVL, EXT1, EYA2, EYA4, F13A1, F2RL1, F3, FAAH, FAM124B, FAM13A, FAM13C, FAM171B, FAM222A, FAM241B, FAM3B, FAM3C, FAM91A1, FAN1, FANCE, FAT1, FAXDC2, FBLIM1, FBLN2, FBLN5, FBN1, FBN2, FBXL14, FBXL2, FBXO2, FBXO27, FBXO39, FCAR, FCER1G, FCER2, FCGR2A, FCGR3B, FCN2, FCRL3, FEZ1, FGF14, FGF17, FGF2, FGF23, FGF8, FGFR2, FHIT, FHL2, FIGN, FILIP1, FKBP1B, FKBP9, FLT1, FMOD, FN1, FNBP1, FOSL1, FOXE1, FOXE3, FOXJ1, FRMD5, FSTL1, FTH1, FUT3, FUT7, FXYD7, FZD6, FZD8, G0S2, G6PC1, GABRA2, GABRA4, GABRB1, GABRB2, GABRB3, GABRR1, GAL3ST1, GALM, GALNT1, GALNT17, GALNT5, GAPDHS, GAS2L1, GAS2L2, GAS2L3, GATA2, GATA3, GBP4, GBP6, GCFC2, GCM2, GCOM1, GDAP1L1, GDF15, GDF3, GDF7, GDPD4, GFI1, GFPT2, GFRA1, GGT1, GIPC2, GJA5, GJB2, GJB6, GJC1, GLB1L2, GLDC, GLIPR1L2, GLRA1, GLRB, GLRX, GLRX2, GLS2, GLT1D1, GLTP, GNA11, GNA14, GNAL, GNAO1, GNG11, GNG12, GNG4, GNMT, GNRH2, GP5, GPD1L, GPER1, GPHN, GPM6A, GPR153, GPR157, GPR160, GPR171, GPR176, GPR27, GPR3, GPR55, GPR63, GPR65, GPR83, GPR87, GPR88, GRB10, GREB1, GRHL3, GRIA4, GRIK1, GRIK3, GRIN2A, GRK2, GRM1, GRM3, GRM6, GRM7, GSDMC, GSDME, GSTM1, GSTM3, GSTM5, GSTO2, GSTT1, GTSF1, GULP1, H1-0, H1-1, H2AC25, H2BC11, H2BC26, H2BC3, H3C12, H3C8, H4C4, H4C6, HAGHL, HAL, HBEGF, HBZ, HCN2, HECTD2, HENMT1, HES6, HESX1, HEY2, HGF, HHIPL1, HIC1, HIF3A, HIVEP3, HLA-A, HLA-DMA, HLA-DMB, HLA-DOB, HLA-E, HLA-G, HLF, HMGA2, HNRNPF, HOOK1, HOPX, HOXA2, HOXA5, HOXA6, HOXA7, HOXA9, HOXB2, HOXB3, HOXB4, HOXB5, HOXB6, HOXB7, HOXB8, HOXB9, HOXD8, HP, HPCA, HPGDS, HRC, HRH3, HS3ST1, HS3ST2, HS3ST3A1, HS6ST3, HSD3B7, HSP90AB1, HSPA2, HTATIP2, HTR3E, HTR4, HTR7, HTRA1, HTRA4, HUNK, ICAM2, ICAM3, ICAM5, ICMT, ICOS, ID4, IER3, IER5, IFI35, IFI44L, IFITM1, IFITM3, IFNGR2, IFT172, IGF2, IGFALS, IGFBP3, IHH, IL12B, IL12RB2, IL15, IL17RB, IL17RE, IL1A, IL1R2, IL23A, IL26, IL27, IL33R, IL7, IL7R, IMPACT, INPP5E, INPP5J, INSM2, INTS1, IPCEF1, IQGAP2, IQSEC1, IRF4, IRF5, IRF6, IRF8, IRGC, IRS2, IRX2, IRX3, IRX5, ISG20L2, ISL2, ISYNA1, ITGA1, ITGA8, ITGB5, ITGBL1, ITIH4, JAKMIP1, JPH1, JPH3, KANK1, KANK4, KATNB1, KCNA3, KCNA5, KCNAB3, KCNC1, KCNC3, KCNC4, KCND3, KCNE3, KCNG1, KCNH1, KCNH4, KCNIP2, KCNJ2, KCNJ8, KCNK1, KCNK12, KCNK13, KCNK5, KCNK6, KCNK9, KCNMA1, KCNMB2, KCNN3, KCNQ3, KCNQ4, KCNS2, KCNS3, KCNT2, KDR, KHDRBS2, KHNYN, KIAA0513, KIF17, KIF6, KIFC2, KLF11, KLF15, KLF2, KLF4, KLF5, KLF7, KLHDC8B, KLHL21, KLHL3, KLRG1, KMO, KNDC1, KNG1, KREMEN1, KRT17, KRT72, KRT80, KSR1, KTN1, L3MBTL4, LAMA2, LAMA3, LAMA4, LAMB1, LAMB2, LAX1, LCN6, LDB2, LDHC, LDLR, LEP, LGALS3, LGALS3BP, LGI2, LGMN, LGR5, LGTN, LHFPL2, LHX2, LILRB2, LILRB4, LIMCH1, LIMD1, LIMD2, LIME1, LIN7A, LIN7B, LLGL2, LMCD1, LMX1B, LOXL1, LPAR1, LPAR2, LPCAT1, LPO, LPXN, LRATD2, LRG1, LRIG1, LRIG3, LRP1B, LRP6, LRP8, LRRC17, LRRC32, LRRC43, LRRC49, LRRC56, LRRC61, LRRC8E, LRRFIP1, LRRN4, LSR, LTB4R2, LTBP3, LTBR, LTF, LURAP1L, LY6E, LY86, LY96, LYN, LYPD5, LYPD6, LYZ, MAB21L1, MACROH2A2, MAFB, MAGI1, MAGI2, MAGI3, MAL, MAMDC2, MAMSTR, MANEAL, MANSC1, MAP1B, MAP2, MAP3K20, MAP3K5, MAP4K2, MAP6D1, MAP7, MAP9, MAPK8IP1, MAPKAP1, MAPKAPK2, MARCKS, MARCO, MARK2, MARVELD3, MAT1A, MB21D2, MBNL1, MBP, MBTPS1, MCM5, MCOLN3, MCUB, ME1, MECOM, MEFV, MEGF10, MEGF11, MELTF, MEOX1, MEST, METAP1D, METTL27, MGAT2, MGP, MGST1, MICAL1, MICAL2, MICU3, MIPOL1, MKNK1, MLF1, MLNR, MME, MMP14, MMP24, MMP25, MMP7, MOB3A, MORN4, MOXD1, MPDZ, MPHOSPH10, MPHOSPH9, MPIG6B, MPO, MPZL2, MPZL3, MRI1, MRPL41, MRPL55, MS4A3, MS4A6A, MSR1, MST1R, MT1F, MTAP, MTARC1, MTARC2, MTERF1, MTF1, MTHFR, MTURN, MYADM, MYBPH, MYCL, MYCT1, MYEF2, MYO10, MYO16, MYO18B, MYO1C, MYO6, MYRIP, NAALAD2, NACC2, NAGS, NANP, NAT8, NAV1, NAV2, NAXD, NCAM2, NCF2, NCKAP1, NCR1, NCSTN, NDC1, NDFIP1, NEBL, NEFL, NEFM, NEIL1, NEK6, NELL2, NENF, NES, NETO2, NEU4, NEURL2, NEUROD2, NFAM1, NFASC, NFIA, NFIB, NHERF2, NHLRC1, NINL, NIPAL1, NKX3-1, NLRP12, NLRP3, NME3, NMNAT3, NMT1, NMU, NNAT, NOD2, NOL10, NOL3, NOSIP, NOTCH3, NOXA1, NOXO1, NPB, NPDC1, NPHP1, NPR2, NPTX2, NR1I2, NR2E1, NR2F2, NRG1, NRG2, NRIP2, NRN1, NRSN2, NSUN7, NT5DC3, NT5E, NTNG1, NTNG2, NTRK2, NTSR1, NUAK1, NUDT12, NUDT4, NUDT5, NUMBL, NUP155, NUP210, NUP62, NXNL2, OAS2, OAT, OCLN, ODAPH, OGDHL, OLFM1, OLFM2, OLIG2, ONECUT2, OPRK1, OR10A4, OR2B6, ORAI2, ORMDL3, OSCAR, OSCP1, OSMR, OTOA, OTUB2, OTUD7B, OVGP1, OXCT1, OXGR1, OXT, P2RX5, P2RX6, P2RY13, P2RY2, P3H2, PABPC3, PAM, PAOX, PAQR9, PARM1, PARVA, PATJ, PAWR, PAX5, PAX6, PAX9, PCBP4, PCDH17, PCDHA1, PCDHA3, PCDHA7, PCDHB15, PCDHB2, PCDHB5, PCDHB6, PCDHB7, PCDHGA1, PCDHGA2, PCOLCE2, PCSK1, PCSK6, PCSK9, PDCD1LG2, PDCD6IP, PDE10A, PDE1A, PDE4B, PDE5A, PDGFD, PDGFRA, PDHX, PDK4, PDZRN3, PEAK3, PENK, PER2, PER3, PERP, PEX10, PEX7, PF4V1, PFN2, PGAM2, PGAP4, PGLYRP1, PGR, PHACTR3, PHF13, PHKG1, PHOX2A, PID1, PILRA, PIP4K2C, PIPOX, PITX1, PITX2, PKDREJ, PKIA, PKP2, PLA2G7, PLA2R1, PLAT, PLD2, PLD6, PLEK2, PLEKHG6, PLLP, PLOD2, PLPPR3, PLPPR4, PLSCR4, PLXDC1, PM20D1, PMM1, PNMA1, PNMA2, PNMA8A, PNPLA2, PNPLA6, POLE4, POR, POU2AF1, POU2AF3, POU2F3, POU3F1, POU3F2, PPAN-P2RY11, PPARG, PPBP, PPDPF, PPFIA2, PPIC, PPL, PPM1E, PPM1M, PPP1R14C, PPP1R2, PPP1R26, PPP1R3C, PPP1R9A, PPP2R1A, PPP2R2C, PPP2R3A, PRAME, PRDM12, PRDM16, PRDM5, PREX2, PRICKLE1, PRKAA2, PRKAR1A, PRKAR1B, PRKCA, PRKCZ, PRKD1, PRKG2, PRKN, PRND, PROK2, PROKR2, PRPH, PRR15, PRR3, PRR5-ARHGAP8, PRRX1, PRSS12, PRSS21, PRSS27, PRTFDC1, PRTN3, PRX, PSAT1, PSD, PSD3, PSMD1, PSMD11, PSPN, PSRC1, PTAFR, PTCH1, PTGDR, PTGDS, PTGER3, PTGES, PTGFR, PTGIS, PTH2R, PTHLH, PTK2, PTK6, PTP4A3, PTPN6, PTPRCAP, PTPRH, PTPRK, PTPRM, PTPRN, PTPRR, PXDC1, PXDN, PYGO1, QRFP, RAB11FIP5, RAB31, RAB34, RAB36, RAB3B, RAB5IF, RABGAP1, RABGEF1, RAC3, RALGPS1, RALGPS2, RAMP3, RAP1GAP, RARA, RASAL2, RASD2, RASEF, RASGRF2, RASIP1, RASL10A, RASSF2, RASSF6, RBFOX2, RBKS, RBM38, RBM47, RBP4, RBPJL, RCN3, RCSD1, RELL2, RELN, RFX4, RGL3, RGS11, RGS20, RHBDD1, RHD, RHPN2, RIC3, RIMKLA, RIPOR1, RLN2, RNASE3, RNF126, RNF141, RNF2, RNF207, RNF32, RNF39, RNH1, ROBO4, RORA, RPH3A, RPL36, RPL36AL, RPP25, RPS28, RPS6KC1, RSPH6A, RSPH9, RSPO1, RTBDN, RTKN, RTN1, RYR1, RYR2, S100A13, S100A2, S100A3, S100A8, S1PR3, S1PR4, S1PR5, SACK1A, SAMD12, SAMHD1, SARM1, SASH1, SAV1, SBSN, SCARA5, SCARF2, SCG3, SCLT1, SCN5A, SCP2, SCUBE2, SCUBE3, SDC4, SDS, SEC14L3, SEL1L3, SEMA3B, SEMA3F, SEMA5A, SEMA6A, SERPINB10, SERPING1, SERPINI1, SERTAD4, SERTM1, SFMBT1, SFRP1, SFT2D3, SFTPB, SFTPD, SFXN1, SFXN3, SGCA, SGCE, SGMS2, SGPP2, SH3BGR, SH3BP4, SH3GL2, SH3TC1, SH3TC2, SH3YL1, SHANK2, SHKBP1, SHOX2, SHROOM1, SIGLEC12, SIM2, SIRT6, SIX1, SIX2, SIX3, SIX5, SKAP1, SLAMF1, SLC11A1, SLC11A2, SLC12A4, SLC13A5, SLC15A3, SLC16A12, SLC16A13, SLC16A8, SLC18A1, SLC18A2, SLC22A12, SLC22A3, SLC22A5, SLC24A3, SLC25A1, SLC25A15, SLC25A21, SLC26A4, SLC26A5, SLC26A8, SLC27A6, SLC29A4, SLC2A10, SLC2A11, SLC2A14, SLC2A8, SLC30A3, SLC34A2, SLC35E3, SLC35G1, SLC35G2, SLC37A1, SLC37A3, SLC38A10, SLC38A11, SLC38A4, SLC44A4, SLC4A1, SLC4A11, SLC4A4, SLC52A3, SLC5A2, SLC60A1, SLC6A1, SLC6A12, SLC6A20, SLC75A1, SLC7A9, SLC8A2, SLC9A2, SLIT2, SLIT3, SLITRK5, SMAD2, SMAGP, SMARCD3, SMC1B, SMIM43, SMOC1, SMOC2, SMPDL3A, SNAPC5, SNCA, SNCAIP, SNCG, SNN, SNRPB2, SNTB1, SOCS3, SOD3, SORBS3, SORCS3, SORT1, SOWAHA, SOX7, SOX8, SOX9, SP2, SP6, SPACA4, SPAG16, SPAG4, SPAG6, SPATA18, SPATA31G1, SPDYA, SPESP1, SPIB, SPINK2, SPOCK1, SPPL2B, SRD5A2, SRGAP1, SRRM3, SRXN1, SS18L1, SSBP4, SSTR2, ST14, ST6GAL2, ST6GALNAC1, ST6GALNAC3, ST6GALNAC5, ST6GALNAC6, ST8SIA1, ST8SIA5, STAC2, STAG3, STAP1, STARD13, STEAP1, STEAP2, STEAP4, STK16, STK33, STMN1, STRN4, STX10, STXBP6, STYXL1, SULF1, SULT1A3, SULT1B1, SULT1C2, SULT1C4, SULT4A1, SUPT3H, SURF6, SUSD1, SUSD3, SYMPK, SYN2, SYNDIG1, SYNE1, SYNE2, SYNE3, SYNM, SYT17, SYT2, SYT6, SYT7, SYT9, TACSTD2, TAL1, TAS1R1, TBATA, TBC1D10B, TBC1D14, TBX3, TCEANC2, TCF15, TCF19, TCP11, TCP11L1, TEAD4, TEK, TEKT3, TFAP2A, TFAP2E, TFB2M, TFCP2L1, TFR2, TGFB1I1, TGFB3, TGFBI, TGFBR1, THAP10, THBS4, THEM4, THEMIS2, THNSL2, THPO, THRB, THY1, TIAM1, TIGD2, TIMP3, TINAGL1, TINCR, TJP1, TLCD4, TLCD5, TLE6, TLNRD1, TLR2, TM4SF1, TM6SF1, TMC4, TMC6, TMC8, TMEM100, TMEM121B, TMEM125, TMEM130, TMEM132E, TMEM144, TMEM158, TMEM163, TMEM169, TMEM171, TMEM175, TMEM176B, TMEM184A, TMEM204, TMEM25, TMEM52B, TMEM53, TMEM74, TMEM98, TMIGD2, TNC, TNFAIP8, TNFRSF10A, TNFRSF11A, TNFRSF13C, TNFRSF19, TNFRSF9, TNFSF8, TNK1, TNNI3, TNNT1, TOGARAM2, TOM1L1, TOMM20L, TOP1MT, TP63, TPBG, TPD52L1, TPPP3, TRAF1, TRAF3, TRAM1, TRAPPC1, TREM1, TREM2, TRHDE, TRIB2, TRIM21, TRIM3, TRIM36, TRIM40, TRIM59, TRIM61, TRIM69, TRIOBP, TRPA1, TRPC1, TRPC6, TRPM1, TRPM2, TRPM6, TRPV3, TRPV4, TSPAN15, TSPAN16, TSPEAR, TSPYL5, TTC12, TTC22, TTC23, TTC38, TTLL11, TUBB3, TUSC3, TWSG1, TXNDC15, TXNRD2, TYMP, UBASH3A, UBXN10, UBXN11, UCHL1, UCN2, UGGT2, ULBP1, ULBP3, UNC13B, UNC5A, UNC5C, UNC80, UPF3A, UPK3A, UQCC2, USP44, UTF1, VAMP5, VCAN, VEPH1, VGF, VHL, VIPR2, VMO1, VNN2, VPREB1, VPS26B, VPS29, VSNL1, VSTM1, VSTM4, VSX1, VWA2, WASF3, WBP1L, WBP2NL, WDFY3, WDR17, WDR35, WDR86, WFDC2, WFS1, WHRN, WNK2, WNK4, WNT4, WNT5A, WNT6, WNT9B, WRAP73, WT1, XKR6, XYLB, YAP1, YIF1B, YPEL4, ZAR1, ZC2HC1A, ZCCHC14, ZEB1, ZFAND2A, ZFAND4, ZFP2, ZFP28, ZFP37, ZFYVE21, ZMYND12, ZNF107, ZNF112, ZNF132, ZNF135, ZNF154, ZNF177, ZNF19, ZNF197, ZNF205, ZNF214, ZNF215, ZNF232, ZNF287, ZNF318, ZNF354C, ZNF365, ZNF385A, ZNF385D, ZNF415, ZNF454, ZNF474, ZNF48, ZNF502, ZNF532, ZNF560, ZNF580, ZNF581, ZNF606, ZNF662, ZNF667, ZNF677, ZNF703, ZNF710, ZNF718, ZNF721, ZNF790, ZNF804A, ZPBP2
